Paper: PMC9676248
Source: Rummagene, which extracts columns of genes from supplementary tables. Genes are given as human symbols even where the study used another organism, and not in the table's order.

Column: DataSheet1.docx-0-Gene_human; DataSheet1.docx-0-Forward
Caption: Click here for additional data file
Genes (7): MYCN GAPDH KDM6B RB1 ERBB2 EZH2 E2F1
